Source: Rummagene, which extracts columns of genes from supplementary tables. Genes are given as human symbols even where the study used another organism, and not in the table's order.

Genes (29): ARID1A ARID1B ARID2 ATM BAP1 BRAF CDKN2A ERBB4 FGFR2 IDH1 IDH2 KMT2C KMT2D KRAS NF1 NOTCH4 NRAS PBRM1 PIK3CA POLE PREX2 PTEN RB1 RNF43 SF3B1 SMAD4 SMARCA4 TERT TP53
Column: js9-109-3506-s001.docx-2-Cohort_Gene; js9-109-3506-s001.docx-3-Cohort_Gene

Paper: PMC10651289
